Source: Rummagene, which extracts columns of genes from supplementary tables. Genes are given as human symbols even where the study used another organism, and not in the table's order.

Genes (6): C2, C3, C4A, C5, C6, RLN2
Column: jp5c06860_si_001.pdf-163-H1

Paper: PMC12814515
